Paper: PMC12347335
Gene lists read by software from the paper's tables and supplementary files (Rummagene). Names were converted to human gene symbols, whatever the organism studied; row order is not kept.

Column: ijms-26-07235.nxml-Table_3-Human
Genes (7): ACTB, ATP5F1A, FICD, MT-CYB, MT-ND1, MT-ND5, NCALD
